Paper: PMC3840702 (part 4 of 6)
Source: Rummagene, which extracts columns of genes from supplementary tables. Genes are given as human symbols even where the study used another organism, and not in the table's order.

Column: path0231-0063-sd14.xls-B_C-Unnamed_1
Caption: Detailed results of pairwise comparisons of differentially expressed gene between subtypes
Genes (2211): A1CF, A2M, AADAT, ABAT, ABCA1, ABCB10, ABCC6, ABHD10, ABHD3, ABI3BP, ABLIM1, ABLIM2, ACACB, ACAD8, ACBD3, ACE2, ACER3, ACKR1, ACKR3, ACOX1, ACSF2, ACSL4, ACSL5, ACSM3, ACSS1, ACSS2, ACTA2, ACTR6, ACVR1B, ACVRL1, ADA2, ADAM10, ADAM12, ADAM19, ADAM28, ADAM9, ADAMTS1, ADAMTS12, ADAMTS2, ADAMTS9, ADARB1, ADCY3, ADCY7, ADD3, ADGRA3, ADGRF5, ADGRG1, ADGRL4, ADH6, ADM, ADNP, ADRA2A, ADTRP, AEBP1, AFG2B, AGL, AGMAT, AGPAT5, AGR2, AGR3, AGT, AHCY, AHCYL2, AHNAK2, AIF1, AIF1L, AIFM1, AIFM3, AK2, AK3, AKAP1, AKAP11, AKAP12, AKIRIN1, AKR1C2, AKR1C3, ALAS1, ALCAM, ALDH1A1, ALDH3A2, ALDH4A1, ALKBH5, ALOX5, ALOX5AP, AMIGO2, AMOTL1, ANG, ANGPTL2, ANK2, ANKH, ANKLE2, ANKRD10, ANKRD12, ANKRD16, ANKRD27, ANKRD37, ANLN, ANO1, ANO9, ANP32E, ANTXR1, ANTXR2, ANXA1, ANXA5, AOAH, AOC3, AOPEP, AP1G2, AP1S2, APBB1IP, APBB2, APCDD1, APOC1, APOD, APOE, APOL1, APOL2, APOL3, APOL6, APOLD1, APOOL, APP, AQP9, ARAP2, ARAP3, ARF4, ARF6, ARFGAP3, ARFGEF1, ARFGEF2, ARHGAP1, ARHGAP29, ARHGAP32, ARHGAP44, ARHGAP5, ARHGEF28, ARHGEF7, ARID1A, ARID3A, ARL1, ARL4C, ARLN, ARMCX3, ARMCX5, ARPP19, ARRDC3, ARSD, ARSL, ASAH1, ASB9, ASCL2, ASPH, ASPHD2, ASPM, ASPN, ASRGL1, ASS1, ASXL1, ATF3, ATL3, ATP10B, ATP10D, ATP11A, ATP13A3, ATP1A1, ATP1B1, ATP2A3, ATP2B1, ATP2B4, ATP2C1, ATP6V1A, ATP7B, ATP8B2, ATP9A, ATR, ATRX, AURKA, AUTS2, AVL9, AXIN2, AZGP1, B3GNT7, BACE2, BAG2, BAMBI, BASP1, BAZ1A, BBX, BCAT1, BCL11A, BCL11B, BCL2, BCL2A1, BCL2L1, BCL2L11, BCL6, BDH1, BEX2, BHLHE40, BHLHE41, BICD1, BID, BIK, BIRC3, BIVM, BKGD, BLNK, BMP2, BMP4, BMP7, BMPR2, BNC2, BNIP3L, BOC, BORA, BRCC3, BTG3, BTN3A2, BTN3A3, BTNL3, BTNL9, BUB1, BUB1B, C12orf57, C1GALT1, C1QA, C1QB, C1R, C1S, C1orf162, C1orf21, C2orf72, C3, C3AR1, C7, C9orf152, C9orf72, CA9, CAB39L, CACNA1D, CACYBP, CADM1, CALD1, CALHM6, CALM1, CALML4, CALU, CAMK1D, CAMK2D, CAMK2N1, CAPN5, CAPN7, CAPRIN1, CARD16, CARM1, CASK, CASP4, CASQ2, CAV1, CAVIN3, CBFA2T2, CBR3, CBX2, CBX3, CBX5, CBX6, CCDC183, CCDC47, CCDC6, CCDC69, CCDC80, CCDC85B, CCDC88A, CCDC92, CCL18, CCL19, CCL2, CCL20, CCL8, CCN1, CCN2, CCNA2, CCNB1, CCNB2, CCND2, CCNG2, CCNO, CCPG1, CCR1, CCR7, CD209, CD248, CD40, CD44, CD53, CD55, CD58, CD74, CD9, CD93, CDA, CDC14B, CDC16, CDC37L1, CDC42, CDC42BPB, CDC42EP3, CDC50A, CDC50B, CDC6, CDCA5, CDCA7, CDH1, CDH11, CDH17, CDH3, CDHR1, CDHR2, CDK10, CDK12, CDK7, CDKN1A, CDKN1C, CDKN2B, CDKN3, CDS1, CDV3, CDX2, CEACAM1, CEACAM5, CEACAM6, CEACAM7, CEBPD, CEBPG, CEL, CELF2, CEMIP2, CENPA, CENPE, CENPK, CENPN, CENPU, CENPV, CENPW, CEP15, CEP192, CEP41, CEP55, CEP68, CEP78, CERS6, CES2, CFAP263, CFAP68, CFD, CFI, CFL2, CFLAR, CFTR, CGNL1, CGREF1, CH25H, CHCHD7, CHD7, CHDH, CHFR, CHI3L1, CHKA, CHLSN, CHMP4B, CHMP4C, CHN2, CHORDC1, CHP2, CHPT1, CHRM3, CHST11, CHST15, CHSY1, CIBAR1, CILP, CITED2, CKAP2, CKAP4, CKB, CKS2, CLCC1, CLCN2, CLCN5, CLDN1, CLDN11, CLDN15, CLDN2, CLDN3, CLDND1, CLIC2, CLIC4, CLMN, CLU, CLYBL, CMAS, CMBL, CMPK2, CMTM3, CMTM4, CMTM7, CNN3, CNOT1, CNRIP1, COA1, COBL, COBLL1, COG3, COG6, COL10A1, COL11A1, COL12A1, COL14A1, COL15A1, COL1A1, COL1A2, COL3A1, COL4A1, COL5A1, COL5A2, COL6A2, COL6A3, COL8A1, COL8A2, COL9A3, COLEC12, COMMD10, COP1, COQ2, COTL1, COXFA4L3, CPAP, CPE, CPEB4, CPNE3, CPNE8, CPSF6, CREB3L1, CREBZF, CRIP1, CRNKL1, CRYL1, CSE1L, CSGALNACT1, CSGALNACT2, CSNK2A1, CSPP1, CST3, CSTA, CSTF1, CSTF3, CTHRC1, CTNND1, CTSB, CTSC, CTSD, CTSE, CTSK, CTSL, CTSO, CTSV, CTTNBP2, CUL4A, CUL4B, CUX1, CXADR, CXCL1, CXCL10, CXCL11, CXCL12, CXCL14, CXCL3, CXCL5, CXCL8, CXCL9, CXCR4, CXXC5, CYB5B, CYBB, CYBRD1, CYP1B1, CYP2B6, CYP2S1, CYP39A1, CYP4F2, CYP4F3, CYP4X1, CYSTM1, CYTH2, CYTIP, DAB2, DACH1, DAPP1, DARS1, DAZAP2, DBN1, DCAF13, DCAF16, DCBLD2, DCHS1, DCN, DCPH1, DCTD, DDA1, DDC, DDIT4, DDR2, DDX27, DEDD, DEFA6, DEPDC1, DEPDC1B, DEPP1, DES, DGAT1, DGAT2, DHCR7, DHFR, DHRS11, DHRS9, DIAPH2, DIDO1, DIP2B, DIPK1A, DIS3, DKC1, DKK3, DLC1, DLG1, DMAC1, DMBT1, DMD, DMXL2, DNAAF9, DNAJA2, DNAJB1, DNAJB6, DNAJB9, DNAJC15, DNAJC9, DNTTIP1, DOCK4, DOK3, DPEP1, DPH3, DPM1, DPP4, DPT, DPY19L1, DPY19L3, DPYSL2, DPYSL3, DR1, DSC2, DSE, DSG2, DSP, DTL, DTWD1, DUS4L, DUSP1, DUSP10, DUSP16, DUSP4, DUSP5, DUSP6, E2F5, EAF1, EBAG9, EBP, EBPL, ECI2, ECM2, ECT2, EDEM3, EDIL3, EDN1, EDNRB, EEA1, EEF1AKMT2, EFEMP1, EFNA1, EFNA3, EFNA4, EGLN3, EGR2, EHF, EIF1AX, EIF2S2, EIF4E, EIF5, EIF5A, EIF6, ELF1, ELK3, ELN, ELOVL5, ELOVL6, ELOVL7, EMB, EMILIN2, EMP1, ENAH, ENC1, ENDOD1, ENGASE, ENO1, ENO2, ENOSF1, ENPP3, ENTPD1, ENTPD6, EPAS1, EPB41L1, EPB41L3, EPB41L4B, EPB41L5, EPDR1, EPHB2, EPHB3, EPHX1, EPM2AIP1, ERAP2, ERBB3, EREG, ERG28, ERMP1, ERO1A, ERP27, ERRFI1, ESPN, ESRP1, ETFA, ETNK1, ETS1, ETS2, ETV4, EVPL, EXOC6, EXPH5, EZH2, EZR, F2RL2, FAABTP, FABP4, FABP6, FADS1, FAH, FAM107A, FAM107B, FAM110C, FAM117B, FAM13A, FAM169A, FAM171A1, FAM184B, FAM199X, FAM20B, FAM221A, FAM3B, FAM3D, FAM43A, FANCF, FANCI, FAP, FAR2, FARP1, FBLN5, FBN1, FBXL16, FBXO32, FBXO45, FBXO6, FCER1G, FCGR2A, FCGR2B, FCGRT, FDFT1, FDXR, FEM1B, FEN1, FERMT1, FERMT2, FGD6, FGF18, FGFBP1, FGFR1OP2, FGFR3, FGFRL1, FGGY, FGL2, FHDC1, FHL1, FIGNL1, FILIP1L, FKBP11, FKBP1A, FKBP5, FLNA, FLNB, FLNC, FMOD, FMR1, FN1, FNBP4, FNDC1, FNDC3A, FNIP1, FOCAD, FOS, FOSB, FOSL2, FOXA1, FOXA2, FOXF1, FOXF2, FOXM1, FOXN3, FOXO1, FOXP1, FOXQ1, FRAS1, FREM1, FRMD4A, FRYL, FRZB, FSCN1, FSTL1, FUBP1, FUOM, FUT8, FXYD3, FYB1, FYN, FZD1, G2E3, GAB1, GABRE, GADD45A, GADD45B, GALC, GALNT1, GALNT5, GALNT6, GART, GAS1, GAS7, GASK1B, GATAD1, GBP1, GBP2, GBP3, GCNT1, GCNT3, GDA, GDE1, GEM, GEMIN4, GFM1, GFPT1, GFPT2, GGCX, GGH, GGT7, GIMAP4, GINS1, GIPC2, GJA1, GJB1, GJB2, GLB1L2, GLCE, GLI3, GLIPR1, GLOD4, GLRX, GLT8D2, GLUL, GMDS, GMFB, GMNN, GNAL, GNAQ, GNB5, GNE, GNG11, GNG4, GNPTAB, GOLGA8A, GOLIM4, GOLT1A, GORAB, GPA33, GPALPP1, GPATCH4, GPC4, GPD2, GPI, GPM6B, GPNMB, GPR15LG, GPR160, GPR39, GPSM2, GPX7, GPX8, GREM1, GRIN2D, GRM8, GRSF1, GRTP1, GSAP, GSDMB, GSDME, GSE1, GSKIP, GSN, GSR, GSTO2, GTF2E2, GTF2IRD1, GTF3A, GUCY2C, GXYLT2, GYG2, H1-0, H2AJ, H2AX, H2BC21, HACD2, HACD3, HAVCR2, HBB, HBS1L, HCK, HEATR5A, HENMT1, HEPH, HES4, HES6, HEXIM1, HGD, HIBADH, HIF1A, HILPDA, HJURP, HK2, HLA-DMB, HLA-DPA1, HLA-DPB1, HLA-DRA, HLA-F, HMGB1, HMGCS2, HNF4A, HNMT, HNRNPD, HNRNPDL, HOMER1, HOOK1, HOOK3, HOPX, HOXA7, HOXA9, HOXB13, HOXB3, HOXB6, HOXB9, HOXC6, HOXD10, HOXD8, HPRT1, HSD11B1, HSDL2, HSP90AA1, HSP90B1, HSPA13, HSPA1A, HSPA2, HSPA4, HSPA6, HSPB6, HSPH1, HTRA1, ICA1, ICAM1, ID1, IDO1, IER5, IFI16, IFI27, IFI30, IFI44, IFI6, IFIH1, IFIT2, IFIT3, IFIT5, IFRD1, IFT74, IGF1, IGF1R, IGF2BP2, IGF2BP3, IGFBP3, IGFBP4, IGFBP5, IGFBP7, IGSF6, IHH, IKBIP, IKZF1, IL10RA, IL1B, IL1R1, IL1R2, IL20RA, IL22RA1, IL2RG, IL6, IL6R, IL6ST, IL7, IL7R, ILDR1, IMPA1, INHBA, INO80D, INPP5F, IP6K2, IPO11, IPO4, IPO5, IPO7, IQGAP1, IQGAP2, IQGAP3, IRAK1, IRAK2, IRF1, IRF2BP2, IRF6, IRF7, IRF9, IRS1, IRS2, ISG15, ISLR, ISM1, ISX, ITCH, ITGA2, ITGA7, ITGAV, ITGB1, ITGB1BP1, ITGB2, ITIH5, ITPKA, ITPR2, ITPRID2, ITPRIP, ITSN1, IVNS1ABP, IYD, JADE3, JAG1, JAM2, JAM3, JAZF1, JUN, JUNB, JUP, KALRN, KANK1, KBTBD2, KCNE3, KCNH2, KCNK1, KCNK5, KCNMA1, KCNN4, KCNQ1, KCNQ4, KCTD12, KCTD15, KCTD3, KCTD6, KDELR3, KDM1B, KDM7A, KDSR, KHDC4, KIAA1217, KIF11, KIF13A, KIF16B, KIF21A, KIF23, KIF2A, KIF5B, KIFC2, KIT, KLF5, KLF6, KLF7, KLHDC10, KLHL23, KLHL24, KLHL3, KLHL5, KLHL6, KLK10, KMT2C, KMT2E, KNTC1, KPNA1, KPNA2, KPNA3, KPNA4, KRCC1, KRT17, KRT20, KRT23, KRT8, L3MBTL1, LACC1, LACTB, LACTB2, LAMA3, LAMA4, LAMA5, LAMB1, LAMB3, LAMC2, LAMP2, LAPTM4B, LAPTM5, LARP1, LARP1B, LARP4, LARP4B, LARP6, LARS2, LATS2, LBH, LBR, LCN2, LCP1, LCP2, LDLRAD3, LEFTY1, LGALS1, LGALS3, LGALS4, LGALS8, LGMN, LGR4, LGR5, LILRB1, LIMA1, LIMCH1, LIMK2, LIN7C, LIPA, LIPH, LLPH, LMAN1, LMBR1, LMCD1, LMNA, LMNB1, LMNB2, LMO4, LNX1, LOX, LOXL1, LOXL2, LPAR1, LPAR5, LPAR6, LPCAT1, LPCAT2, LPGAT1, LPIN1, LPP, LRATD1, LRATD2, LRIF1, LRP11, LRP4, LRP8, LRRC15, LRRC19, LRRC8C, LRRFIP1, LSP1, LTBP2, LTBP3, LTN1, LUM, LY6E, LY75, LYST, LYZ, MACC1, MAD2L1, MAF, MAFB, MAGEH1, MALT1, MANSC1, MAOA, MAP1B, MAP2K6, MAP3K20, MAP3K5, MAP3K8, MAP4K4, MAP7, MAP7D2, MAPK13, MAPKAPK2, MAPRE1, MARCKSL1, MARK3, MASTL, MAVS, MAX, MBNL1, MBNL2, MBP, MCF2L, MCFD2, MCL1, MCM2, MCM4, MCM6, MCMBP, MCTP2, MCUB, MCUR1, MDFIC, MDK, MDM2, ME1, ME2, MECOM, MED14, MEDAG, MEF2C, MEGF6, MEIS1, MEIS2, MELK, MEP1A, MEST, MFAP5, MFSD2A, MGAT4A, MGLL, MGP, MGST1, MIB1, MICAL2, MICB, MICU2, MID1, MIER3, MIMS1, MIMS2, MINK1, MIS18A, MIS18BP1, MITF, MKKS, MLLT3, MLPH, MMP1, MMP12, MMP14, MMP2, MMP28, MMP3, MMP7, MN1, MOGAT3, MORC4, MORF4L2, MOXD1, MPC2, MPEG1, MPP7, MRE11, MROH1, MRPS23, MRPS25, MRPS31, MSLN, MSN, MSR1, MSRB3, MT1E, MT1F, MT1G, MT1M, MT1X, MTARC2, MTG2, MTHFD2L, MTMR11, MTMR2, MTRF1, MTURN, MTUS1, MUC1, MUC12, MUC13, MUC17, MUC2, MUC20, MUC4, MUC5B, MX1, MX2, MXD1, MXRA5, MYADM, MYB, MYC, MYEF2, MYEOV, MYH10, MYH11, MYO1A, MYO1D, MYO5A, MYO5C, MYO7B, MYOCD, MYOF, MYRF, MYRIP, MZT1, N4BP2L2, NAA25, NAAA, NAB1, NADSYN1, NAMPT, NANS, NAPEPLD, NBN, NCAPD2, NCAPG, NCAPG2, NCBP2, NCF2, NCF4, NCK1, NCKAP1L, NCOA2, NCOA5, NCOA7, NCOR1, NDC1, NDFIP2, NDN, NDRG1, NDRG2, NDRG3, NDUFS1, NEBL, NECTIN2, NECTIN3, NEDD4L, NEDD9, NEK2, NEK3, NEK4, NELFCD, NEO1, NETO2, NEU1, NEURL1B, NEXN, NFAT5, NFE2L2, NFE2L3, NFIA, NFIB, NFIC, NFKBIA, NFKBIZ, NGEF, NHLRC3, NHSL1, NIBAN1, NID2, NIN, NINL, NIP7, NIPAL2, NKAP, NKD2, NKX2-3, NLN, NLRC3, NLRC5, NLRP2, NNT, NOL4L, NOS2, NOSTRIN, NOX1, NPAS2, NPC1, NPC2, NPM3, NPNT, NPR3, NPTX2, NR1D2, NR1I2, NR2F2, NR3C1, NR4A1, NRARP, NRAS, NRBP2, NRN1, NRP1, NRP2, NT5DC1, NT5E, NTM, NUAK1, NUBPL, NUCB2, NUCKS1, NUDT3, NUDT4, NUDT7, NUFIP1, NUP210, NUP62, NUP88, NUSAP1, NXN, NXPE1, NXPE4, NXT1, OAS1, OAS2, OAS3, OGA, OGFOD3, OGT, OLFM4, OPA1, OSBPL8, OSER1, OSMR, OSTM1, OTULINL, OVOL2, OXR1, P4HA1, P4HB, PABPC1L, PADI2, PAIP1, PAK1, PALD1, PALLD, PAM, PAN3, PANK1, PAPPA, PAQR8, PARD6B, PARM1, PARP14, PARP9, PARVB, PATJ, PATL1, PBLD, PBX1, PCCA, PCDH18, PCDHB14, PCID2, PCK1, PCLO, PCMTD2, PCNA, PCNX4, PCP4, PCSK9, PCYOX1, PDCD4, PDE4D, PDE4DIP, PDGFA, PDGFC, PDGFRB, PDK1, PDK4, PDLIM2, PDLIM3, PDLIM5, PDP1, PDPN, PDS5B, PDZD8, PELI1, PELI2, PELO, PER1, PERP, PEX1, PFKFB2, PFKFB3, PGAP1, PGAP4, PGGT1B, PGK1, PGM2, PGRMC1, PHACTR2, PHACTR4, PHB1, PHF20, PHF20L1, PHKB, PHLDA1, PHLDB2, PHLPP1, PHOSPHO2, PHYH, PI15, PI3, PIAS3, PIBF1, PIGK, PIGR, PIGZ, PIK3AP1, PILRB, PIP5K1B, PITPNC1, PITX2, PIWIL4, PKP2, PLA1A, PLA2G10, PLA2G2A, PLAAT4, PLAC8, PLAGL1, PLAGL2, PLAU, PLAUR, PLBD1, PLCB1, PLCB4, PLCG2, PLEK2, PLEKHA2, PLEKHA5, PLEKHA6, PLEKHB1, PLEKHG1, PLEKHO1, PLEKHS1, PLK1, PLK2, PLK4, PLLP, PLN, PLOD3, PLPP5, PLPP6, PLS1, PLS3, PLSCR1, PLTP, PLXNB1, PM20D2, PMEPA1, PMP22, PNKD, PNLIPRP2, PNMA2, PNPLA4, POC1B, POF1B, POFUT1, POGK, POLE2, POLQ, POLR1D, POLR1F, POMP, POSTN, POU2AF1, PPARA, PPIA, PPM1H, PPP1R12A, PPP1R12B, PPP1R14C, PPP1R14D, PPP1R15A, PPP1R16A, PPP1R18, PPP1R2, PPP1R3D, PPP1R9A, PRAG1, PRAP1, PRC1, PRDM1, PRDX5, PRELID3B, PREPL, PRICKLE1, PRKACB, PRKCA, PRKCI, PRKX, PRLR, PRMT3, PRMT5, PRMT6, PRNP, PROM2, PROSER1, PROX1, PRPF38B, PRPF39, PRPS2, PRR15, PRR5L, PRRX1, PRSS23, PRSS8, PRUNE2, PRXL2A, PSAP, PSAT1, PSMD12, PSMG1, PTAFR, PTBP3, PTCD3, PTGR3, PTGS2, PTP4A3, PTPN12, PTPRB, PTPRC, PTPRD, PTPRF, PTPRO, PTPRR, PTTG1, PUDP, PURB, PUS7, PYGB, PYGL, QKI, QPCT, QPRT, RAB11A, RAB11FIP1, RAB11FIP2, RAB11FIP3, RAB11FIP4, RAB22A, RAB23, RAB27A, RAB27B, RAB31, RAB40B, RAB5IF, RAB8B, RABGAP1L, RABL6, RAC2, RACGAP1, RAI14, RAI2, RALGAPA1, RALGAPA2, RALGAPB, RALY, RAMP1, RAN, RANBP9, RAP1GAP, RAP2A, RAPGEF5, RAPGEFL1, RARRES1, RASGRF2, RASSF4, RASSF6, RASSF8, RAVER2, RBBP4, RBM25, RBM26, RBM39, RBM41, RBMS1, RBMX, RBP1, RBPJ, RCAN1, RCBTB1, RCN3, RCOR1, RDH11, RDX, RECQL, REG1A, REG1B, REG4, REPIN1, REPS2, RETNLB, RETREG1, RFC4, RFLNB, RFX7, RGCC, RGL3, RGMB, RGS1, RGS16, RGS5, RHBDL2, RHEB, RHOA, RHOBTB3, RHOF, RHOJ, RHOQ, RHOU, RIDA, RIGI, RILPL2, RIMOC1, RIOK3, RMND5A, RNASE1, RNF114, RNF128, RNF144B, RNF145, RNF186, RNF19B, RNF213, RNF43, RNF6, RNLS, ROMO1, RPA1, RPE, RPL22L1, RPL27A, RPL31, RPL39L, RPRD1A, RPS21, RPS24, RPS27L, RPS6KA2, RPS6KA3, RPS6KC1, RRAGD, RRAS2, RRBP1, RRM2, RRM2B, RSRP1, RTL8A, RTN1, RUBCNL, RUNX1, RUNX2, RUNX3, RUVBL2, S100A11, S100A2, S100A4, S100A6, S100P, SAMD12, SAMD5, SAMD9, SAMD9L, SAMHD1, SAP18, SAP30, SAR1A, SASH3, SATB1, SATB2, SBF2, SBSPON, SCARB1, SCD, SCD5, SCG5, SCIN, SCML1, SCNN1B, SCPEP1, SCRN1, SDC2, SDC3, SDCBP2, SDR16C5, SEC23B, SEC62, SECISBP2, SECTM1, SEH1L, SEL1L, SELENBP1, SEMA3A, SEMA3C, SEMA5A, SEMA6A, SEMA6D, SEPTIN6, SEPTIN9, SERINC1, SERINC2, SERINC3, SERP2, SERPINB1, SERPINB5, SERPINB9, SERPINE1, SERPINE2, SERPINF1, SERPING1, SESN1, SFN, SFR1, SFRP1, SFRP2, SFRP4, SGCB, SGK1, SGMS1, SGMS2, SGPP1, SGPP2, SH2B3, SH3BGRL2, SH3BGRL3, SH3BP4, SH3BP5, SH3KBP1, SHH, SIAE, SIGLEC1, SIK1, SINHCAF, SKA2, SKA3, SLA, SLAMF7, SLAMF8, SLBP, SLC11A1, SLC11A2, SLC16A14, SLC16A9, SLC17A4, SLC17A9, SLC19A2, SLC1A4, SLC20A1, SLC22A3, SLC22A5, SLC25A13, SLC25A36, SLC25A37, SLC25A43, SLC26A2, SLC26A3, SLC2A1, SLC2A3, SLC35B3, SLC35D3, SLC38A1, SLC39A10, SLC39A6, SLC40A1, SLC43A3, SLC44A1, SLC46A3, SLC4A11, SLC52A3, SLC5A1, SLC5A6, SLC66A3, SLC6A14, SLC6A6, SLC6A8, SLC7A1, SLC7A11, SLC7A6, SLC7A8, SLCO1B3, SLCO2B1, SLCO4A1, SLF1, SLFN11, SLIRP, SLIT2, SLIT3, SLX4IP, SMAD1, SMAD4, SMAGP, SMAP2, SMARCA1, SMC2, SMC4, SMCHD1, SMCO4, SMG1, SMOC2, SNAI2, SNAP23, SNRPA1, SNRPF, SNTB1, SNX10, SNX5, SOCS3, SOCS5, SOD2, SORBS1, SORBS2, SORL1, SOX4, SOX9, SP1, SP100, SP110, SP140L, SPAG1, SPAG16, SPAG5, SPARC, SPATA13, SPATA2, SPINK1, SPINK4, SPIRE1, SPIRE2, SPOCK1, SPON1, SPP1, SPRED1, SPTBN1, SPTLC2, SQLE, SQOR, SRD5A3, SRGAP2, SRGN, SRI, SRPK1, SRPX, SRPX2, SRRM2, SRSF1, SRSF6, SSBP2, SSPN, SSR3, ST13, ST3GAL1, ST6GAL1, ST7, STAG2, STAT1, STAT3, STC1, STEAP1, STIL, STING1, STK17A, STK24, STK4, STRBP, STRN3, STS, STT3A, STT3B, STX16, STX2, STX3, STXBP1, STXBP6, STYK1, SUCLA2, SULF1, SULT1A1, SULT1B1, SULT1C2, SULT2B1, SUPT16H, SUPT20H, SWAP70, SYBU, SYK, SYNJ2, SYNM, SYNPO2, SYT13, SYTL2, TACSTD2, TAF15, TAGLN, TAGLN2, TANC2, TANK, TAOK1, TAP1, TAP2, TAPBP, TASOR, TBC1D4, TBC1D9, TBL1X, TBX3, TBXAS1, TC2N, TCEA3, TCF4, TCF7L2, TCFL5, TCIM, TDP2, TENT5C, TFAM, TFAP2A, TFCP2L1, TFDP1, TFF3, TGFB3, TGFBI, TGFBR1, TGFBR2, TGOLN2, THBD, THBS1, THBS2, THEM6, THEMIS2, THNSL2, TIGD1, TIMP1, TIMP2, TIMP3, TINAG, TIPE1, TJP1, TJP3, TK1, TLCD3A, TLCD4, TLN1, TM4SF1, TM7SF3, TM9SF2, TMC4, TMC8, TMED2, TMED4, TMED5, TMEM106B, TMEM106C, TMEM119, TMEM123, TMEM168, TMEM176A, TMEM176B, TMEM230, TMEM267, TMEM37, TMEM43, TMEM45A, TMEM45B, TMEM47, TMEM63A, TMEM64, TMEM69, TMEM97, TMOD3, TMPO, TMPRSS2, TMPRSS3, TMPRSS4, TMT1A, TMTC2, TMTC4, TMX4, TNC, TNFAIP3, TNFAIP6, TNFAIP8, TNFRSF10B, TNFRSF11A, TNFSF10, TNFSF13B, TNIK, TNNC2, TNS1, TNS4, TOB1, TOMM34, TOP1, TOX3, TP53, TP53I3, TP53INP1, TP53INP2, TP53RK, TPBG, TPM1, TPP1, TPP2, TPSAB1, TPX2, TRA2A, TRAF5, TRAK2, TRAM1, TRAPPC11, TRAPPC2, TRIB2, TRIB3, TRIM2, TRIM22, TRIM24, TRIM29, TRIM31, TRIM33, TRIM36, TRIM4, TRIP13, TRNT1, TRPM6, TSC22D1, TSC22D3, TSHZ1, TSHZ2, TSHZ3, TSLIG3B, TSPAN1, TSPAN12, TSPAN13, TSPAN6, TTC14, TUBB2A, TUBB6, TUBG1, TUFT1, TWIST1, TWSG1, TXLNG, TXN, TYMS, UBA6, UBE2C, UBE2E2, UBE2G1, UBE2Q2, UBE3A, UBR5, UCHL3, UCHL5, UFM1, UGCG, UGGT2, UHRF1, UNC13B, UNC5B, UNC5CL, UNK, UPF3A, UPP1, UQCC1, URI1, USH1C, USP32, USP6NL, USPL1, UTP25, UTP4, VAMP3, VANGL1, VANGL2, VAV3, VCAM1, VCAN, VDR, VEZT, VIL1, VIM, VIPR1, VPS13A, VPS37A, VSNL1, VWA8, WASF1, WBP4, WDR19, WDR36, WDR47, WDR72, WDR77, WFDC1, WIPF1, WNK2, WNK4, WSB1, WWP1, WWTR1, XAF1, XIAP, XPNPEP2, YAE1, YIPF5, YME1L1, YTHDC2, YTHDF1, YWHAB, YWHAE, ZBTB10, ZBTB20, ZBTB38, ZBTB4, ZBTB44, ZC3H12A, ZC3H12C, ZC3H13, ZCCHC24, ZCCHC7, ZDHHC11, ZDHHC2, ZDHHC23, ZDHHC3, ZDHHC9, ZEB1, ZEB2, ZFAND1, ZFAND2A, ZFP36, ZFP36L1, ZFPM2, ZHX1, ZIC2, ZKSCAN1, ZMYM2, ZMYND8, ZNF124, ZNF195, ZNF207, ZNF226, ZNF232, ZNF239, ZNF260, ZNF267, ZNF275, ZNF423, ZNF493, ZNF503, ZNF518B, ZNF521, ZNF532, ZNF559, ZNF618, ZNF639, ZNF697, ZNF703, ZNF75A, ZNF814, ZNF827, ZNF862, ZNRF3, ZSCAN18, ZWINT, ZZEF1

Column: path0231-0063-sd14.xls-B_E-Unnamed_1
Caption: Detailed results of pairwise comparisons of differentially expressed gene between subtypes
Genes (1339): A1CF, A2M, ABAT, ABCA1, ABCC3, ABI3BP, ACBD3, ACKR1, ACKR3, ACSF2, ACSL4, ACSM3, ACTA2, ACTG2, ADA2, ADAM10, ADAM12, ADAM19, ADAM28, ADAM9, ADAMTS1, ADAMTS12, ADAMTS2, ADAMTS9, ADARB1, ADCY7, ADGRF5, ADGRL4, ADH6, ADM, ADTRP, AEBP1, AGA, AGR2, AGR3, AHCYL2, AHNAK2, AIF1, AIFM3, AKAP1, AKAP12, ALCAM, ALDH1A3, ALDOB, ALKBH5, ALOX5, ALOX5AP, AMD1, AMIGO2, AMOTL1, AMOTL2, ANG, ANGPTL2, ANK2, ANKH, ANKRD10, ANO1, ANP32E, ANTXR1, ANTXR2, ANXA1, ANXA13, ANXA5, ANXA6, AOC3, AOPEP, AP1S2, APBB1IP, APBB2, APOC1, APOD, APOE, APOL1, APOL2, APOL3, AQP9, ARF4, ARHGAP1, ARHGAP29, ARHGEF7, ARID1A, ARL4C, ARLN, ARMCX3, ARPP19, ARRDC3, ARSD, ARSL, ASAP1, ASCL2, ASPH, ASPN, ASRGL1, ASS1, ATL3, ATM, ATP10D, ATP11C, ATP2B4, ATP2C1, ATP6V1A, ATP6V1C1, ATP8B2, ATR, ATRX, AXIN2, AZIN1, B3GNT7, BAG2, BASP1, BAZ1A, BBX, BCAS1, BCAT1, BCL2A1, BCL2L11, BCL2L15, BCL6, BDH1, BDH2, BEX3, BEX4, BHLHE40, BHLHE41, BIRC3, BMPR2, BNC2, BNIP3L, BOC, BTN3A3, BTNL3, BTNL8, C12orf57, C1GALT1, C1QA, C1QB, C1R, C1S, C1orf115, C1orf116, C1orf162, C1orf56, C2orf72, C3, C3AR1, C7, C9orf152, C9orf72, CA12, CA9, CADM1, CALD1, CALHM6, CALML4, CALU, CAP2, CAPN5, CASP4, CAV1, CAVIN3, CBLC, CBR3, CBX2, CBX3, CBX6, CCDC3, CCDC69, CCDC80, CCDC88A, CCL11, CCL18, CCL19, CCL2, CCL8, CCN1, CCN2, CCNO, CCPG1, CCR1, CCR7, CD209, CD248, CD40, CD44, CD53, CD55, CD74, CD9, CD93, CDC25B, CDC42, CDC42EP3, CDC42EP5, CDC50A, CDH11, CDHR1, CDHR2, CDKN1C, CDKN2B, CDS1, CDV3, CDX2, CEACAM6, CEACAM7, CEBPB, CEBPD, CES2, CFAP263, CFD, CFI, CFL2, CFLAR, CFTR, CGNL1, CHDH, CHI3L1, CHN2, CHORDC1, CHP2, CHRDL1, CHST11, CHST15, CHSY1, CIBAR1, CILP, CITED2, CKAP4, CLCA1, CLDN11, CLDND1, CLIC2, CLIC4, CLU, CLYBL, CMTM3, CMTM7, CNN1, CNN3, CNOT8, CNRIP1, COL10A1, COL11A1, COL12A1, COL14A1, COL15A1, COL1A1, COL1A2, COL27A1, COL3A1, COL4A1, COL4A2, COL5A1, COL5A2, COL6A2, COL6A3, COL8A1, COL8A2, COLEC12, COTL1, CPE, CPEB4, CPNE8, CPXM2, CRLS1, CRTAP, CRYAB, CRYL1, CSGALNACT1, CSGALNACT2, CSRP1, CST1, CSTA, CTHRC1, CTNNB1, CTSB, CTSC, CTSE, CTSH, CTSK, CTSL, CTSO, CXCL1, CXCL10, CXCL11, CXCL12, CXCL3, CXCL5, CXCL8, CXCL9, CXCR4, CYBB, CYBRD1, CYP1B1, CYP2B6, CYP3A5, CYTIP, DAB2, DAPP1, DBN1, DCAF13, DCAF17, DCBLD2, DCHS1, DCN, DCTD, DCUN1D1, DDC, DDHD2, DDIT4, DDR2, DDX17, DDX3Y, DEDD, DEFA5, DEFA6, DEPP1, DGAT1, DGKQ, DHRS11, DHRS9, DICER1, DIP2C, DKK3, DLC1, DLG3, DMBT1, DMXL2, DNAAF9, DNAJB1, DNAJB6, DNAJB9, DOCK11, DOCK4, DOK3, DPH3, DPT, DPY19L1, DPY19L3, DPYSL2, DPYSL3, DQX1, DSE, DST, DTWD1, DUSP1, DUSP10, DUSP5, DVL3, DYRK2, ECM2, EDEM3, EDIL3, EDNRA, EFEMP1, EFEMP2, EGR1, EGR2, ELAPOR1, ELK3, ELOVL5, EMB, EMILIN2, EMP1, ENAH, ENC1, ENO2, ENTPD1, EPAS1, EPB41L3, EPB41L4B, EPDR1, EPHB2, EPM2AIP1, EPSTI1, ERBB3, ERO1A, ERRFI1, ESPN, ESRP1, ETS1, ETV4, EVPL, EXPH5, F2RL1, FA2H, FABP4, FADS1, FAH, FAM110C, FAM169A, FAM184B, FAM3B, FAM3D, FAM43A, FANCD2, FAP, FARP1, FAT1, FBLN1, FBLN5, FBN1, FBXO32, FCER1G, FCGR2A, FCGR2B, FDXR, FEM1B, FERMT2, FGD6, FGFR1OP2, FGFR3, FGL2, FHL1, FIBIN, FILIP1L, FKBP10, FKBP11, FKBP1A, FKBP5, FLNA, FLNC, FMOD, FMR1, FN1, FNBP1, FNDC1, FNDC3B, FOS, FOSL2, FOXA1, FOXF1, FOXO1, FOXQ1, FRMD4A, FRY, FSCN1, FSTL1, FXYD6, FYB1, FYN, FZD1, FZD7, G2E3, GADD45A, GADD45B, GALNT1, GALNT3, GAS1, GAS7, GASK1B, GATAD1, GBP1, GBP2, GCNT1, GCNT3, GDA, GEM, GFM1, GFPT2, GGCX, GIMAP4, GIPC2, GJA1, GJB1, GJB2, GK, GLCE, GLI3, GLIPR1, GLS, GLT8D2, GLUL, GNAL, GNAQ, GNAS, GNB5, GNG11, GNPTAB, GOLGA8A, GORAB, GPA33, GPM6B, GPNMB, GPR15LG, GPR39, GPRASP2, GPSM2, GPX7, GPX8, GREM1, GRM8, GRTP1, GSAP, GSDME, GSN, GSR, GUCY1A1, GUCY2C, GXYLT2, H2AC6, H2BC21, HACD2, HAPSTR1, HAS2, HAVCR2, HBB, HCK, HDGFL3, HES4, HEXIM1, HEYL, HIC2, HIF1A, HILPDA, HINT3, HLA-DMB, HLA-DPA1, HLA-DPB1, HLA-DRA, HLA-F, HMGB1, HMGCS1, HMGCS2, HNF4A, HNF4G, HNRNPDL, HOMER1, HOOK1, HOOK3, HOPX, HOXA13, HOXB13, HOXC6, HOXD8, HPRT1, HSD11B1, HSD17B11, HSD17B6, HSP90B1, HSPA13, HSPA1A, HSPA2, HSPA6, HSPA9, HSPB6, HSPE1, HSPH1, HTRA1, IAH1, ICAM1, ID1, ID3, ID4, IDO1, IDS, IER5, IFI16, IFI30, IFI44, IFI6, IFIH1, IFIT2, IFIT3, IFIT5, IFITM2, IGF1, IGF1R, IGFBP3, IGFBP4, IGFBP5, IGFBP7, IGSF6, IHH, IKBIP, IKZF1, IL10RA, IL1B, IL1R1, IL1R2, IL22RA1, IL6, IL6ST, IL7R, ILDR1, IMPA2, INHBA, INSIG1, IQGAP2, IRAG1, IRAK2, IRF1, IRF6, IRF9, IRS1, ISG15, ISLR, ISM1, ISX, ITGA7, ITGAV, ITGB1, ITGB1BP1, ITGB2, ITGB5, ITGBL1, ITPKA, ITPRIP, ITPRIPL2, IVNS1ABP, IYD, JAG1, JAM2, JAM3, JAZF1, JUNB, KALRN, KANK2, KANSL1L, KATNAL1, KATNBL1, KBTBD2, KCNE3, KCNMA1, KCNMB1, KCNMB4, KCTD12, KCTD15, KDELR3, KDM5B, KDM5D, KDSR, KIAA1217, KIF13B, KIF16B, KIF2A, KIN, KIRREL1, KIT, KLF10, KLF5, KLF6, KLF7, KLHL3, KLHL5, KLHL6, KLK1, KLK10, KPNA1, KPNA2, KPNA3, KPNA4, KRT17, LACTB, LAMA4, LAMA5, LAMB1, LAMC2, LAPTM4B, LAPTM5, LARP6, LATS2, LBH, LCP1, LCP2, LDB2, LEF1, LGALS1, LGALS4, LGMN, LILRB1, LIMCH1, LIPA, LIPH, LMCD1, LMO4, LMOD1, LNX1, LOX, LOXL1, LOXL2, LPAR1, LPAR6, LPCAT1, LPGAT1, LPL, LPP, LRIG1, LRRC15, LRRC19, LRRC8C, LRRFIP1, LSP1, LTBP1, LTBP2, LTBP3, LTN1, LUM, LY6E, LY75, LYST, LYZ, MAB21L2, MACF1, MAF, MAFB, MAGEH1, MALL, MALT1, MAN1C1, MAOA, MAP1B, MAP2K6, MAP3K5, MAP3K8, MAP4K4, MAP9, MAPKAPK2, MAPRE1, MARK3, MATR3, MAX, MBNL1, MCFD2, MCL1, MCUB, MDFIC, MED1, MEDAG, MEF2C, MEGF6, MEIS1, MEIS2, MEP1A, MEX3D, MFAP4, MFAP5, MGAT4A, MGP, MIB1, MICAL2, MICB, MICU2, MIS18BP1, MITF, MKNK2, MMP1, MMP11, MMP12, MMP14, MMP2, MMP3, MMP7, MN1, MOGAT3, MORF4L2, MOXD1, MPEG1, MRPS31, MSN, MSR1, MSRB3, MT1E, MT1X, MTARC2, MTDH, MTMR2, MTR, MUC12, MUC2, MUC4, MUC5B, MX2, MXD1, MXRA5, MYADM, MYH10, MYH11, MYL9, MYLK, MYO1A, MYO5A, MYO5C, MYO7B, MYOF, MYRIP, NABP1, NAMPT, NAPEPLD, NBN, NCF2, NCF4, NCK1, NCKAP1L, NCOA7, NDN, NDRG2, NDUFAF6, NEDD4L, NEDD9, NEXN, NFAT5, NFIC, NFKBIA, NFKBIZ, NGEF, NHLRC3, NHSL1, NIBAN1, NID1, NID2, NIN, NINL, NLRC3, NLRC5, NONO, NOSTRIN, NPC1, NPC2, NPR3, NR1I2, NR2F2, NR3C1, NR3C2, NR4A1, NRARP, NREP, NRP1, NRP2, NSD2, NT5DC1, NTM, NUAK1, NUCB2, NUCKS1, NUDT3, NXN, OAS2, OLFM4, OSBPL8, OSMR, OSTM1, OTULINL, OVOL2, P4HA1, PADI2, PALLD, PAM, PANK1, PAPPA, PAQR8, PARM1, PARP14, PARP9, PARVA, PARVB, PATJ, PBLD, PCK1, PCLO, PCSK9, PCYOX1, PDE4DIP, PDGFA, PDGFC, PDGFRA, PDGFRB, PDK1, PDLIM2, PDLIM3, PDLIM4, PDLIM5, PDPN, PDS5B, PDZRN3, PELI1, PELI2, PELO, PERP, PFKFB2, PFKFB3, PGAP4, PGK1, PHGDH, PHLDA1, PHLDB2, PI15, PIAS3, PICALM, PIK3AP1, PIK3CA, PIP5K1B, PKIA, PKIB, PKP2, PLA1A, PLA2G10, PLAAT4, PLAC8, PLAGL1, PLAT, PLAU, PLAUR, PLCG2, PLEKHA6, PLEKHB2, PLEKHG1, PLEKHH1, PLEKHO1, PLK2, PLLP, PLN, PLOD2, PLPP1, PLS1, PLS3, PLSCR1, PLTP, PLXNB1, PM20D2, PMEPA1, PMP22, PNISR, PNLIPRP2, PNMA2, PON2, POSTN, POU2AF1, PPARA, PPIL1, PPP1R11, PPP1R12A, PPP1R12B, PPP1R14D, PPP1R16A, PPP1R18, PPP1R9A, PRDM1, PRELP, PRICKLE1, PRKCI, PRLR, PRNP, PROM2, PROS1, PRPF39, PRPF4, PRRC2C, PRRX1, PRSS23, PRSS3, PRSS8, PSAP, PSAT1, PSIP1, PTAFR, PTGS2, PTP4A3, PTPN12, PTPRC, PTPRE, PTPRN2, PYGL, QDPR, QKI, QPRT, RAB11FIP2, RAB23, RAB27A, RAB27B, RAB31, RAB3IP, RAB8B, RABGAP1L, RAC2, RAI14, RAI2, RALGAPA1, RAMP1, RANBP9, RAP1GAP, RAP2A, RAP2C, RAPGEFL1, RAPH1, RARRES1, RASEF, RASGRF2, RASSF4, RASSF8, RAVER2, RBM15, RBM47, RBMS1, RBMS3, RBP1, RBPJ, RBPMS, RCAN1, RCAN2, RCBTB1, RCN3, RCOR1, RDX, RECQL, REG4, RETNLB, RETREG1, RFLNB, RGCC, RGMA, RGS1, RGS16, RGS5, RHOA, RHOB, RHOJ, RHOQ, RHPN2, RIGI, RILPL2, RIN2, RIT1, RMND5A, RNASE1, RNF144B, RNF146, RNF186, RNF19B, RNF213, RNF43, ROBO1, RPS24, RPS4Y1, RPS6KA2, RRAGD, RSL1D1, RTL8A, RTN1, RTN4, RUNX1, RUNX2, RUNX3, S100A11, S100A2, S100A4, SAMD5, SAMD9, SAMD9L, SAMHD1, SAP30, SAR1A, SASH3, SCD, SCD5, SCG5, SCIN, SCNN1A, SCNN1B, SCPEP1, SCRN1, SDC2, SDC3, SECTM1, SEL1L, SELENBP1, SEMA3A, SEMA6D, SEPTIN6, SERINC1, SERPINB9, SERPINE1, SERPINE2, SERPINF1, SERPING1, SETBP1, SFR1, SFRP1, SFRP2, SFRP4, SGCB, SGK1, SGMS2, SGPP1, SH2B3, SH3BGRL, SH3BGRL2, SH3BP5, SIGLEC1, SIK1, SIK3, SKA3, SKAP2, SLA, SLAMF7, SLAMF8, SLC11A1, SLC16A9, SLC17A4, SLC1A4, SLC20A1, SLC25A37, SLC26A2, SLC26A3, SLC2A3, SLC35D3, SLC39A6, SLC43A3, SLC5A3, SLC66A3, SLC6A14, SLC6A6, SLCO1B3, SLCO2B1, SLCO3A1, SLFN11, SLIT2, SLIT3, SMAD4, SMAD7, SMAP2, SMARCA1, SMCHD1, SMG1, SMOC2, SNAI2, SNAP23, SNTB2, SNX10, SOAT1, SOCS3, SOCS5, SOD2, SORBS1, SP100, SP110, SPARC, SPIN1, SPINK4, SPINT1, SPIRE2, SPOCK1, SPON1, SPP1, SPSB1, SQLE, SQSTM1, SRGAP2, SRGN, SRPX, SRPX2, SRSF11, SRSF3, SSBP2, SSPN, SSR3, ST13, ST3GAL1, ST6GALNAC1, ST7, STAG2, STAT1, STC1, STC2, STEAP1, STING1, STK17A, STK38L, STMN3, STRN3, STT3A, STX2, STXBP6, STYK1, SULF1, SULF2, SULT1B1, SVIL, SWAP70, SYNPO2, SYT13, TAF9B, TAFA5, TAGLN, TANC2, TAOK1, TAP1, TAP2, TAPBP, TBC1D9, TBXAS1, TCEA3, TCEAL4, TCEAL9, TCERG1, TCF4, TCFL5, TCIM, TEAD2, TENT5C, TFCP2L1, TGFB3, TGFBI, TGFBR1, TGM2, THBD, THBS1, THBS2, THBS4, THEMIS2, TIMP1, TIMP2, TIMP3, TINAG, TIPE1, TJP3, TLN1, TM4SF1, TM6SF1, TMC4, TMC8, TMCC1, TMED2, TMED4, TMEM106B, TMEM119, TMEM176B, TMEM200A, TMEM43, TMEM45A, TMEM45B, TMEM47, TMEM54, TMEM64, TMF1, TMPRSS2, TMTC1, TMX4, TNC, TNFAIP3, TNFAIP6, TNFAIP8, TNFRSF11A, TNFSF13B, TNS1, TOM1L1, TP53INP1, TPBG, TPM1, TPM4, TPP1, TPSAB1, TRAM1, TRIB2, TRIM22, TRNT1, TRPM6, TSC22D3, TSHZ3, TSPAN12, TSPAN2, TSPAN8, TSPYL4, TTC14, TTC3, TTF2, TUBB2A, TUBB6, TWIST1, TWSG1, TXNIP, UBA6, UBE2E2, UBE2G1, UBE2Q2, UBE2Z, UBXN4, UGCG, UNC13B, UNC5B, UPP1, USH1C, UTRN, VCAM1, VCAN, VEGFA, VILL, VIM, VIPR1, VSIG2, VSNL1, WARS2, WASF1, WDR19, WDR47, WIPF1, WNK2, WNK4, WNT5A, WSB1, WT1, WWC3, WWTR1, XAF1, XIAP, XK, XPO7, YAP1, YIPF5, YME1L1, ZBTB20, ZBTB4, ZCCHC24, ZDHHC23, ZEB1, ZEB2, ZFP36, ZFP36L1, ZFPM2, ZFR, ZG16B, ZMAT1, ZMAT3, ZMYND8, ZNF117, ZNF260, ZNF267, ZNF275, ZNF423, ZNF503, ZNF521, ZNF532, ZNF618, ZNF639, ZNF644, ZNF697, ZNF703, ZNF83, ZSCAN18, ZYG11B
